Gene lists read by software from the paper's tables and supplementary files (Rummagene). Names were converted to human gene symbols, whatever the organism studied; row order is not kept.

Genes (38): MRC2 RCN1 AFP A1BG NECTIN2 S100A16 ITGB5 FAM120A LAMA2 GPC6 SRGN FTH1 DNAH8 SLC2A1 CPB2 BHMT F5 PSMA7 RPLP1 ABI3BP GPX3 PSMA6 PSMA2 RPLP2 LAMP2 EFCC1 CUL1 CFAP100 TKT CPA4 APOH PLCB1 MT1H HLX ITIH1 BST1 VLDLR BANF1
Column: 12951_2025_3556_MOESM1_ESM.docx-0-Protein

Paper: PMC12210758
